Paper: PMC7551578
Gene lists read by software from the paper's tables and supplementary files (Rummagene). Names were converted to human gene symbols, whatever the organism studied; row order is not kept.

Column: nutrients-12-02891.nxml--Gene
Caption: seven publications assessed the interaction of genotype and protein intake on weight loss [39,40,42,43,46,49,51] (**Table 4**)  Interaction of genotype and protein intake on weight lossAMY1-AMY2CYP2R12 years576DHCR7584GCGIPRLCTNPY575PPM1K587TCF7L2rs12255372 *
Genes (8): PPM1K NPY DHCR7 TCF7L2 CYP2R1 GIPR GC LCT
